Source: Rummagene, which extracts columns of genes from supplementary tables. Genes are given as human symbols even where the study used another organism, and not in the table's order.

Genes (26): POSTN IL11 REN EHMT2 NTRK3 LEP FSTL1 CADM3 IGF1R C5 IBSP TGFBR3 RGMB PPP3R1 EFNA2 NOTCH3 EFNB2 OMD GSN CNTN4 CTSD CXCL12 BGN CHRDL1 NPPB TNFAIP6
Column: EHF2-12-239.nxml-TABLE_2-Gene_symbol

Genes (1219): IL15RA CALR EFNA3 GDF15 ZAP70 FCN2 EDAR IL10RB AGR2 ARSA APOM TNFAIP6 TNFSF18 IL22RA1 GZMA RGMA S100A7 SNX4 KPNA2 H2BC21 C1R TPM4 CCN6 THPO CHIT1 FGF10 CD48 C9 SEMA5A CSF2 CLEC7A PROC CST7 UBE2L3 VAV1 SLC25A18 CD70 ENTPD5 CCL1 ISLR2 F11 PPIB IFNA10 IFNA2 ANGPT2 PAPPA TMPRSS15 PRTN3 PLXNB2 H3C1 SFRP1 MYBPC1 IGF2R CHRDL1 PPY NRCAM TNFRSF11B CHGA TNFSF4 TFPI HBEGF CCL11 ANGPTL3 LCN2 CRTAM NBL1 PRKCG TGFBR3 IDS DKKL1 FLT3LG POR TNF PAFAH1B2 TNFRSF14 NME2 EPHA2 PSME3 POMC FGFR3 RAC1 CLC GFAP FGF16 CCL14 FGFR2 ESM1 GDF2 FGF1 SIGLEC14 KLK8 TPSG1 TNFRSF18 BMP6 F7 TPM1 ETHE1 CFP IL18BP KLK6 PDE5A DKK4 PTH LBP LDHB FETUB SPOCK2 WNK3 GFRA2 PGD PRDX1 SPTAN1 DDC CNTN1 ELANE IL1RAP SNCA FGF7 GHRL SST ROR1 MMP12 CFH EGF AMN C1QBP ENTPD1 HINT1 HJV RASA1 NME1 OLR1 MMP10 KIR3DL2 NRXN3 IL5RA NOTCH3 CLEC1B STC1 DKK1 IDE KIR3DS1 CX3CL1 WNT7A CD5L STAT1 EIF4H SPON1 PDGFRB CD200 PRSS3 TP53 CD93 SIGLEC7 INHBA OAS1 CXCL11 BRF1 KLK3 RXFP1 SOD2 KEAP1 APOD CD33 CTF1 DAPK2 EGFR CTSC EPB41 SLITRK1 GSTP1 NTRK3 NUDCD3 TPO IGFBP6 LMNB1 IL1R1 NAGK GRAP2 TNFSF9 CXCL6 FN1 SSRP1 SHBG SERPINA4 CAMK1 PTN CAST PTEN SELP CSF3 PLK1 COL23A1 NCR2 SIRT2 AHSG JAM3 SBDS SERPINF2 KPNB1 PDGFB CBX5 SPOCK1 TYK2 MBD4 MAPK3 SGTA LYN SORCS2 IFNG RAD51 H2AC25 H2AZ1 CNTF TBK1 LRRTM3 PDE3A PRKCB TNFSF14 AKR1A1 CD207 IGFBP7 RPS6KA3 MPO IGFBP4 SNRPF GRB2 CA4 AK1 RPS27A PRSS22 HMOX2 IL37 ACP1 PDXP CA3 MMP8 DDR2 ITIH4 XRCC6 EPS15L1 WIF1 CDNF NMT1 CAMK2B TNFRSF13C LCORL PDIA3 AFP ANGPT4 DHH CDON MAPKAPK2 NTRK1 USP25 FGF4 CDKN1B LTF IL13RA1 CCL26 CTSB PTK2 F10 C6 MMP14 PTPN2 FUT5 NPPA TNFRSF4 GRN CA10 LPO WFIKKN2 CTSS BST1 MAPT DLL1 ADAMTS13 CRYZL1 LUM DPP7 ANXA2 PARK7 STK17B LY86 SEMA3A SELE PEX5 EIF4A3 IL2 FGG IL17RB CD47 TF LRRTM1 TGFB2 LGALS4 CXCL13 YWHAQ KDR SIGLEC6 CHL1 HNRNPK ISG15 PCSK9 S100A9 PAK5 GFRA3 CDH5 PDGFC CD83 PLA2G7 CTSE MFGE8 FCGR1A CAMK2A FST INSR VEGFA RNASEH1 CCL16 MSR1 IGFBP3 PPA1 GP1BA HEMK2 CCL20 NR3C1 CXCL8 PES1 SECTM1 NANOG LRPAP1 CDH12 PDE9A PGLYRP1 CKB CRELD1 UBE2I ABL1 IL4 EPOR CA6 TSLP NTF4 HP CASP2 BIRC7 EPHA3 LTA IL13 GPI PLA2G2A GSTA3 IL1RN SPARC ENPP7 DUSP3 IGFBP5 CD40LG CFI PIANP PSPN AKT2 EHMT2 MMP1 GPNMB ERAP1 ICOS LCMT1 GDF11 RSPO3 DYRK3 TEC STIP1 LAG3 LRP1B OCIAD1 CHST6 CPE IL3RA KLKB1 SHC1 SOST C7 COLEC12 GDF9 FCN1 ESR1 ADCYAP1 LGALS3 FTCD PIGR AMH NOG MAPK13 RPSA IL7 CAT FGF5 LTBP4 ADIPOQ TFF1 PDK1 TK1 IL17RA JAK2 SERPING1 ARG1 SPARCL1 HMGN1 LRP1 PI3 SERPINF1 PTPN11 ANP32B MMEL1 MIA SMPDL3A ICAM2 KLK14 CCDC80 FLT3 CXCL1 CPNE1 CEBPB KIRREL3 F9 S100A4 IL5 IL11 SERPIND1 ARTN MAPK11 GSN IL7R FAM107A TNFRSF17 IL2RA CHST15 FGR ANG IL2RG VTA1 SERPINA10 PKM FGFR1 EREG EFNA5 FAM3B VCAM1 EFNB2 CRISP3 CADM3 EPHB6 HSD17B1 FER NAAA CTLA4 GNS BCL2L2 ECE1 IL19 APOE CCL17 IGFBP2 OPCML DYNLL1 PRKCZ PLAT CLU MEPE EFNB1 SPINT1 RETN PCNA TNC REN NPPB HIF1A MAP2K2 DPT NGF BCAM TNNI3 CRLF2 CNTN4 LIFR PPP3R1 ULBP3 PROS1 IL1A TNFRSF10D CST6 PTPN6 BCL6 KLK4 TNFRSF8 CMPK1 CA13 CASP10 SLAMF6 CCL18 MAP2K4 CD163 IBSP C5 NRP1 IL17RD CST5 MSTN IDUA SLAMF7 PDGFA ARSB IL22RA2 JAML PIAS4 SUMO3 KRAS TAGLN2 IL12RB2 DDR1 CSF3R DNAJC19 BCAR3 S100A12 ASGR1 HS6ST1 NID1 LTA4H SPHK2 EPHB4 KRT18 PDGFRA UCHL1 PGAM1 RSPO2 FGF9 SEZ6L2 GRK2 TPT1 FGF17 CXCL16 COL18A1 SCARF2 TNFRSF12A CNDP1 IL36R CADM1 EFNB3 TG CRK CCL13 FCGR2A SRC YWHAZ IL17A CMA1 KLRF1 HK2 RAC3 CD63 PEBP1 ACAN CTSD PDE11A KLK5 CD38 LGALS2 PRKCD ACVR1B KLK13 CD80 HCK IL6ST HPX PRKCA ATP5PO SEMA6A TNFRSF19 IL17B SERPINA6 PIK3CG IFNL2 MDH1 AGT AKR7A2 HHLA2 DKK3 PLA2G2E CFHR5 AIF1 MICB GCKR ADAMTS4 PLA2G5 YES1 MMP7 SCARF1 TKT ADGRE2 NRG4 NXPH1 RARRES2 CAMK2D PRSS27 TIMP3 DSCAM GOT1 OLFM4 TNFRSF10A KIT PDCD1LG2 HAPLN1 CXCL5 REG1A CCL27 COTL1 NOTCH1 GHR BCAN STK16 A2M ERBB2 CTSG GPD1 NACA STAT3 MAPK12 PSMA1 EIF5A IL16 EIF5 SPINT2 CNTN2 FAS HGF ARID3A FLRT1 CA1 AURKA THBS4 SERPINA5 SAA1 PDPK1 DIABLO FSTL1 EPHA5 ESD IFNGR2 IL20RA PRSS1 MMP3 TLR2 CST3 GPC5 SCGB2A1 IL9 SFTPD STUB1 CSNK2A1 PRL PIM1 DBNL CPB2 ROBO2 FGF8 CLIC1 THBS2 CD274 MCL1 CCL5 HDAC8 SEMA6B NAPA ADAMTS5 SMAD2 SOD1 CD109 NCAM1 ING1 CDH1 B2M TIE1 ICAM3 MAPK14 MATN2 AIP TGFBR2 RBM39 PSME1 MMP16 IL36A XPNPEP1 IFNA7 CHI3L1 HAMP ALDOA HIBADH POSTN CHKB MMP17 ROBO3 PF4 MAPKAPK3 ERP29 CDH6 TPM2 BDNF PLA2G1B EPO RB1 VWF CNTFR MED1 TNFRSF21 TNNI2 TNFRSF13B PPIA IL36B ULBP2 ANK2 VEGFC TNFRSF10B VEGFD METAP2 TACSTD2 SCT ADGRG5 IL1B APOL1 CSF1R LGALS7 BMPER SH2D1A PRDX5 GDNF CST1 ENTPD3 BPI CDC42BPB GPC6 MFRP CA7 ANGPTL4 BMP7 KIF23 ANGPT1 CFL1 UBE2N ACP5 TNFSF13B UNC5D PPIF FGF2 PDXK IGF1 IL12RB1 SERPINE2 IMPDH1 BMX CST2 BMP1 RPS6KA5 PSMA6 VTN BOC IL20 FYN CKAP2 MST1 GNLY CTSZ HSD17B10 ABL2 DCN KLK7 CTSV NCK1 LRRK2 COMMD7 CLEC11A PTHLH AZU1 FLRT3 SHH EFNA4 CCN2 FGF12 PPBP IL3 CCL25 UBE2G2 IL22 ANXA1 CASP3 MPL MB BID TYRO3 TGFBI MET COLEC11 LEP CNTN5 PLCG1 CD36 SELL JUN PGF NTN1 TNFSF8 VSIR PGM1 CD4 LILRB1 HSPB1 SNAP25 ADAMTS15 F2 CRP SYNCRIP SERPINA7 CTSH BCL2 FCRL3 FCGR3B FCAR LAYN UBB TIMP1 PRKCQ CDH15 FGF20 SET HNRNPA2B1 IL17RC GFRA1 C3 GPC3 CCL15 EIF4EBP2 INS FLRT2 BMPR2 PLAUR IRF1 COL8A1 HNRNPAB ADAMTS1 METAP1 ICAM1 MIF CD244 PRKACA LGMN HAT1 MAPK9 CCL23 CST4 CD22 CD84 PGK1 FGF19 CSK EDA2R APOB CRIPTO EEF1B2 TIMP2 CCL28 PCSK7 ACY1 TNFSF11 HRG CCL19 AIMP1 HGFAC MRC1 LMAN2 ULBP1 FRZB TBP ENO2 EIF4G2 NRG1 DSC3 IL18R1 CDC37 ANXA6 TXNDC12 SCARB2 IL23R TNFSF12 NR1D1 CTSF DCTN2 HSPD1 PAK6 MATN3 ARPP19 CAMKK1 MBL2 CHEK1 UFM1 CYP3A4 IL10RA HSPA1A APP YWHAE NOTCH2 FCER2 CAPG IL18RAP LCK PPIE CAMK1D HIPK3 CHST2 SERPINE1 NTF3 MAPK1 SMOC1 PDE1A IFNAR1 F3 LYZ IL33R PON1 BCL2A1 PRLR SPHK1 FSTL3 CD86 BAD XCL1 CCL3 IFNGR1 BTC FCGR2B APCS NTN4 PYY BGN ICAM5 MATK CCL4L1 SMAD3 IL17D CTSA HPGD LYPD3 GZMB IL1R2 LTBR DNAJB1 CSF1 MRC2 ESAM TPI1 CD55 AREG PRSS2 BGLAP PAK3 HAAO ZNRF3 CCL8 GPT RPS3 LDLR LGALS9 AURKB SERPINA1 NEGR1 DDX19B ACVRL1 IGFBP1 TGFB3 LEPR TYMS DSC2 PFDN5 ADSL H1-2 UNC5C LIN7B PSMA2 GREM1 KYNU CCL22 JAM2 ERBB3 PSMD7 TFF2 SLITRK5 SIGLEC9 CD209 JAG2 EPHB2 MAP2K1 CXCL9 PLG ADAM12 KLK11 TGM3 PLA2G10 S100A6 IL6 NCR3 EPHA1 RELT CXCL12 STAB2 CCNB1 CHEK2 CDH2 TPSB2 LRIG3 ACE2 TGFB1 IL1RAPL2 CXCL10 KAT6A FOLH1 TNFRSF6B MAPK8 PTPN1 HTRA2 SIGLEC1 ENO1 THBS1 PDE2A MSN SEMA3E CKM CD226 FGF18 KREMEN2 FGF6 SLPI TNFRSF1B FABP3 GRP HDGFL2 TEK RTN4R GPC2 LGALS3BP CD59 TNFRSF11A FGFR4 HSP90AB1 F5 NSFL1C ADM TNFRSF1A MASP1 GAPDH CSRP3 PRKCI PA2G4 RNF43 LGALS8 IL4R BTK LYVE1 IL24 NLGN4X PDE4D OSM HK1 ICOSLG DSG1 DLL4 ALCAM IL34 IL25 ANXA5 NID2 CD27 EFNA2 PPID LY9 IGF1R ADAM9 CFC1 GH1 CLEC4M PDE7A CCL7 STAT6 KLK12 SOD3 CA9 NTRK2 NCR1 FABP1 NRXN1 CCL2 TNNT2 UBC RPS7 IMPDH2 TNFSF15 UFC1 STX1A ERBB4 ASAH2 OMD PTGS2 CCL21 MDM2 SIRPA BIRC5 BMP10 HAVCR2 PRDX6 KNG1 MAPKAPK5 PECAM1 BMPR1A FLT4 LILRB2 KIR2DL4 PROK1 MMP13 C2 PLAU MST1R CDH3 CCL3L1 KLRK1 MYC EFEMP1 CNDP2 MMP9 TNFRSF9 RSPO4 WFIKKN1 DYNLRB1 FAM3D IFNL1 BCL2L1 HMGCR LSAMP CFD P4HB GDF5 BIRC3 FUT3 SKP1 FAP MSLN GZMH CA2 EDA RGMB JAG1 IL17F PTK6 IL6R EPHA10 L1CAM FGF23 CD200R1 DCTPP1 RBP4 FAM107B FCN3 HSPA8 MUC1 SFN LRP8 GDI2 AGER IL10 ENG BSG RET CCL24 REG4 IL27RA FABP5 CYCS SERPINA3 IFNB1 GP6 PLXNC1 NAMPT TLR4 CCN4 AGRP FASLG TFF3 MICA CD177 VIP ALB GCG YWHAB TOP1 MAP2K3 AFM SPP1 GAS1 CFB ECM1 MDK AMIGO2 HMGB1 RAN SERPINC1 MMP2 RPS3A CD300C ATP5F1B APOA1
Column: EHF2-12-239-s002.xlsx-Table_S2_-_LVMi-Unnamed_1; EHF2-12-239-s002.xlsx-Table_S3_-_LVEDVi-Unnamed_1; EHF2-12-239-s002.xlsx-Table_S4_-_LVMV-Unnamed_1

Paper: PMC11769605
